Paper: PMC3675182
Gene lists read by software from the paper's tables and supplementary files (Rummagene). Names were converted to human gene symbols, whatever the organism studied; row order is not kept.

Column: v1.xml-Table_II-TV_Subjects_n_19
Genes (6): IL17A, IL6, IL10, CXCL10, MMP3, IL22
